Gene lists read by software from the paper's tables and supplementary files (Rummagene). Names were converted to human gene symbols, whatever the organism studied; row order is not kept.

Genes (7): GALNS, HYAL2, IDS, SLC9A1, IDUA, CHP1, CD44
Column: 41598_2022_Article_21952.nxml--Protein
Caption: the following proteins was downregulated in the invasive cells, as compared to control: Hyaluronidase **2**  Down-regulated hyaluronan-related gene expression in invasive (Bj-invasive) relative to normal control child fibroblasts (Bjhtert)IDSGALNSIDUACD44CHP1SLC9A1HYAL2

Paper: PMC9674583
